Paper: PMC7011054
Gene lists read by software from the paper's tables and supplementary files (Rummagene). Names were converted to human gene symbols, whatever the organism studied; row order is not kept.

Column: GHFBB-12-S66.nxml--Display_name
Caption: conducted by the Network Analyzer, the Cytoscape plug-in as the hub-bottlenecks, is tabulated in **Table 2**  The hub-bottlenecks of the second network query are ranked based on degree value. The nodes assigned with star are from the query proteins (DEPs)MAPK1LYZDYNC1H1*ALB*ACTBANXA2GGH*ACTR10ACTG*INS
Genes (6): LYZ MAPK1 ACTB ANXA2 ACTR10 INS
